Paper: PMC6313004
Gene lists read by software from the paper's tables and supplementary files (Rummagene). Names were converted to human gene symbols, whatever the organism studied; row order is not kept.

Column: ol-17-01-0797.nxml--Symbol
Caption: ITGβ1 molecules. Concordance of protein expression underlines the relevance of the mRNA expression data. **Table IV**  Mean immunohistochemistry scores of the ECM components that were determined to be significantly different in the two prognostic groupsECM componentBCANCD44HMMRITGAVITGβ1MDM2
Genes (19): GFAP, EGFR, ITGB1, ITGAV, HMMR, TNC, IDH1, BCAN, PDGFA, CD44, MDM2, B2M, VCAN, CSPG5, MMP2, MKI67, GAPDH, NCAN, ITGB5

Column: ol-17-01-0797.nxml--Unnamed_0
Genes (5): CD44, ITGAV, MDM2, HMMR, BCAN
